Paper: PMC4752571
Gene lists read by software from the paper's tables and supplementary files (Rummagene). Names were converted to human gene symbols, whatever the organism studied; row order is not kept.

Column: 40348_2016_Article_38.nxml--Gene
Caption: CNS central nervous system, ENS enteric nervous system. Prominent, proposed IBS-risk genes from Table **1**  Prioritized IBS-risk genes based on existing published statistical evidenceTNFSF15TLR9HTR3ENPSR1KLBSCN5ACDC42KDELR2
Genes (8): HTR3E TLR9 TNFSF15 SCN5A KLB KDELR2 CDC42 NPSR1
